Source: Rummagene, which extracts columns of genes from supplementary tables. Genes are given as human symbols even where the study used another organism, and not in the table's order.

Genes (1072): IGF2, PPP3CA, SELENOP, PDE5A, NR0B1, CA5A, CSNK1G2, FFAR1, CLTB, CHEK1, GSTA2, PTK2B, HRAS, MUTYH, MLH1, HNF1A, PCNA, SPP1, CP, SLC13A2, EGFR, PVALB, LPL, SLC15A1, CSNK2B, HDAC2, NEIL2, TRPV1, HTR1F, FOSL1, RNASE1, PLOD3, CYP1B1, CAV1, PCDH12, BRIP1, FASLG, PYY, AKR1C1, F7, NFE2L2, TNF, LTB4R2, PLA2G2A, LSS, DAB2IP, MAP2K1, CALM1, HSD17B1, LTB4R, TRAPPC3, NEIL1, UGT2B17, HTR2C, P4HA2, ERBB2, GPR35, IL6, DOK2, CDKN1C, GAP43, F3, PSMB5, ATP1A3, CCL3, NR1I3, USP4, CARM1, PLK1, COX5B, DAPK1, CA3, PMS2, PARP1, PRDX6, SDHC, ACP1, NOX4, MAP2K7, PLOD1, MT-CO3, SP1, SPI1, HIF1AN, HSP90AA1, PRKAG2, COX17, E2F1, SLC8A1, NTRK2, AR, GABRE, PTGIS, CRTC1, ANK3, SRC, DNMT1, CCNE1, TNNC1, ELOVL4, HTR1D, PPP2R1B, AMY1C, HGS, HTRA1, SELL, SECISBP2L, CD86, EGLN1, RAC1, IL4, SUCLA2, ITPA, GABRA1, ANG, TSC1, GABRB3, AURKA, COX7A1, PRDX5, UCP2, NUF2, PCYT1A, UGT1A6, PPP1CC, SERPINE1, USP18, CHRM2, CBFB, ESR2, MKI67, TSC2, SERPING1, RORA, HPGD, GAPDH, ACTA2, RAD51D, BDNF, MYO18A, ALOX15, GATA1, CASK, AKT1, GRIA3, FLCN, BBOX1, B4GALT1, PRKN, ESRRB, FASN, RRM1, PDX1, GSK3B, NR1I2, PTEN, CA14, TOP2A, GSTO1, FCER2, PIM2, NR4A3, SQLE, FABP3, CLK1, DAO, UHRF1, ME3, ROBO1, SCN2B, CNR1, ATM, CYP27B1, ITGB2, BRCA2, CWH43, GCLC, GLT6D1, POLH, MAOA, TMLHE, CMPK1, CCL18, COX5A, PLA2G2E, BECN1, ADH1B, ATOX1, EPHB4, PGGT1B, TAC1, ARF1, CES1, PPARD, GOT1, GPR84, RARB, SOAT2, GABRA2, GALE, GNMT, XRCC1, CYP1A1, STIM1, P4HA1, ERGIC3, CBR1, CYP2C9, AZGP1, PVR, CDH1, ESRRA, ADRA2C, GLO1, IL10, MMP10, DUSP1, OTC, ERAP1, MDM2, CD40LG, HBA1, NFKB1, TOP1, PREP, BCL2, RUNX1, PLAT, ME2, EZH2, ESRRG, EMX2, HSPA8, ACO2, MAPK14, PTGS1, CAT, RIDA, HTT, SUCNR1, CDKN2A, HTR2A, EFEMP1, CYP19A1, MT-CO2, UCP3, ISYNA1, AKR1D1, RXRB, NFKBIA, EIF6, RASGRF1, SFTPB, HES1, CA13, PHOSPHO1, CASP2, NFYA, EPCAM, DPYD, CCN1, ICAM1, SCN7A, PTGS2, RGS12, SMARCC1, PDCD4, RAF1, ACSL4, APOE, CA2, CXCL1, SLC6A2, PECR, GALR3, HTR1B, CYP2B6, DUOX2, STK16, MSH2, BLM, GSK3A, LECT2, MAPK1, CTDSP1, FHIT, TET3, SCN10A, SEC14L2, PSIP1, GNAI1, CXCL8, KCNH2, UCKL1, GRIN2D, COX7C, CCNG1, SUMO1, CTSK, PALB2, MMP13, TYMS, PRKACA, NPPB, MDH2, ADH5, PRKCE, PTGES, PPP3R1, FLT4, GPC5, CXCL14, CPB1, ALPI, PTTG1, ALK, CRTC2, GSTT1, STAT5A, ACSM1, GYPA, TGFBR2, ISG20, ATAD5, POR, SERPINA1, OGG1, NOS3, CDC25B, HMGCR, ABHD5, CRP, GABRA4, RHO, TREM1, HTR6, FURIN, IKBKG, FOSB, IL1A, CXCL10, ATG101, KCNB1, ABCB1, FABP5, SOX2, CYBB, DCK, SOX9, COL1A1, RCVRN, ANXA1, RXRA, USP2, CYP2E1, SRXN1, ABO, GABRP, POLD1, AKR1C3, GABRA6, PRKACG, GRIN2B, RNASET2, HSPA2, FABP1, SCN5A, CETP, TBXAS1, CDKN1A, HTR1E, TACR1, PRKAB2, FGF1, P3H3, GFER, LGALS3, TNFSF13B, CCNA2, MET, IGFBP3, PAFAH1B3, SRPK2, CDC20, PPBP, ANXA7, CCND1, EXTL2, CD40, HILPDA, FADS1, HSD3B2, PREPL, GYG1, PLEKHA1, BHMT, IQSEC1, COX4I1, ANKRD18A, ADRB2, SULT2A1, VEGFA, CD80, SOD2, ATP1A1, POLB, PGR, MAPT, YAP1, OPRM1, SLC6A3, MAP4K4, ERCC6, RELA, FTH1, TFE3, CHRM4, TFRC, GABRA3, CCN2, RUVBL2, JUND, EFNB2, GABRG3, ADRB1, ACYP2, LCK, SIDT2, CEBPB, IGBP1, SRD5A2, SLC25A10, MTAP, MSH6, HNF4A, IGF1R, FECH, DSG3, PIK3CA, MT-ND6, GDF15, SF3B3, SMARCA4, APC, SND1, PRSS3, ADRA1A, SCN2A, SIGMAR1, POLE, IL2, FGF2, ALDH5A1, GPBAR1, PLA2G1B, TNFRSF10B, RUNX1T1, FOSL2, UNG, APOA1, AURKB, CD38, OXCT1, SULT2B1, MYC, NCOA2, SHBG, NBN, PPT1, MAPK8, DDR1, SOD1, GAA, GUCA1A, RARA, RIT1, CDK6, MMP3, WT1, GNAO1, LALBA, FOXE1, C8G, FGFR2, APRT, AMY2A, CDR2, AMY1A, AVPI1, S100B, SOX30, RCHY1, SCN4A, EAF2, CA7, SREBF1, POLK, FABP2, BMP4, TNNI3, LIMA1, CEACAM1, PTPN11, AKR1C2, GPER1, PYCARD, SCN4B, FGFR1, GSTM2, FUT7, NOD2, SOAT1, NFATC3, SPRY2, HIF1A, UGT3A1, DIO1, HTR3A, CITED1, PPARG, DHCR7, GRIN1, FABP6, UCHL1, HNF4G, MBD2, ADSS1, SDHB, CSF2, NOS1, TTR, MRE11, UGT1A1, TNFSF10, FGF9, GGACT, COX6A2, HIBCH, CASP8, CGAS, CNR2, RAD51, CAMK4, PRKACB, ARL11, CHEK2, CCL5, GRIN2A, CTBP1, AADACL2, HKDC1, CLK3, TBXA2R, ALAD, SCN3A, NF1, MAOB, EDN1, BACE1, GATA2, HCK, RAD21, SDHD, KLK3, CYP2C8, SUCLG2, LCAT, UMPS, HSPB1, PRKAA2, NR1H4, A2M, TRA, CBR3, JAK1, MTTP, TK2, FXN, ENPEP, IDH1, PAM, HDAC8, GATA6, BRAF, GLRA3, GAST, PGF, JUNB, DRD2, CYP3A5, CYTH2, DDX6, CFTR, ID4, CCK, TNKS, MYD88, GPX1, CXCL2, GATA4, ADRA2B, IER2, CPE, GSTA1, NFE2, MT-CO1, GRIN3A, ADCY2, ARF6, CCL2, DNPEP, FFAR4, IMPA1, LMNTD1, FOS, TEP1, ADORA1, ACE, PTMA, FGFR3, GABRB2, HDC, MIF, SLC7A11, BARD1, GM2A, CHGA, DPP4, COX7B, CA6, APOC3, FES, PDLIM4, CASP3, ECI2, GABRD, DOK1, NRG1, RTEL1, AHR, IL23A, NR3C1, ALOX5, NQO1, CYP1A2, COL1A2, NOTCH3, GC, FAS, SMN2, HMGCL, PAEP, RAD52, CHRNB4, GOT2, FN1, TGFB1, EPHX2, HSPA5, GLS, SIRT5, CTSD, SLC13A1, GLUD1, MMP1, KAT2A, ATP5F1C, DHFR2, CDA, CSNK2A2, SLC22A5, AKR1B10, INS, COX6B1, GJA1, PON1, PECAM1, HEY1, COX6C, XDH, P3H2, INSR, GRIN2C, STN1, CYP2A6, MAP2, TNNT2, S100P, NKX2-1, KCNK10, UCK2, CHST15, CYP2C19, KRAS, SLC3A2, TLR4, APP, CYP24A1, RHOA, LTA4H, VHL, EIF3F, ALB, TPO, DNASE1L3, NUAK1, RXRG, SDHA, ACAT2, FADS2, GABRQ, SGK1, LTF, BCHE, BHLHE41, CD44, IL1B, CCNB1, PRKAA1, ACHE, BCR, COX8A, TPI1, XPC, CDK5, NOS2, IL1R2, PIP4K2A, HSPA1A, PLD2, HEMGN, PLA2G2D, SLC22A6, EPHX1, ODAM, WNT5A, ACOX1, JUN, GRB7, TIMP1, TRIM26, IL17A, JAK2, SLC67A1, CDK5R1, TYRP1, FABP4, VIM, ATP5F1A, AXIN2, ADA, FEN1, ENPP7, PRKAG1, TSHR, NFKB2, HNF1B, CRYZ, PLD1, KRT18, THRB, P3H1, OPRD1, ADRA1B, IER3, SLC13A3, CDK4, EEF2, NR5A1, ACTB, POLI, RNASE3, STK11, PPP1CA, CREB1, CACNA1H, DLD, PRKCB, HS3ST3A1, ROS1, HDAC9, IDS, BCL2L1, PKIA, ATP1A2, CALML3, SMC2, MYB, ERBB3, CYP2C18, NDRG2, FLT3, RICTOR, ADORA2B, HSD11B2, MMP12, KIT, SUCLG1, NQO2, STK17B, DRD3, KDR, MGAT1, HTR5A, NOTCH2, APOBEC3G, GLUL, IL4I1, DICER1, GRIA2, SENP8, CHRNA3, CHRNA2, CS, KANSL3, IFNB1, PAFAH2, AMY1B, PHB2, IDH2, PRKAG3, HMBS, CHRNA7, RIPK2, GABRB1, CCNB3, CTSB, ATP6V1C1, SQSTM1, KRT19, ALDH1A1, RET, VDR, PRDX1, ADH1A, MCL1, CHRM1, CTAG1B, GLI3, MTHFR, GRIN3B, PDE3A, F2, IRF1, GFAP, NCOA1, SFTPD, CA9, VKORC1, CA1, LSM6, PLA2G7, NOTCH1, PTPN5, IFNAR2, ASPH, ATF3, TF, GADD45A, SCN11A, ITGAL, IL24, SYK, PLK4, SIX1, ADH1C, B3GAT3, ATP5F1B, GJB1, LY96, GSTP1, NPPA, CYP3A4, F2RL1, CLPTM1L, ABCG2, MITF, RAD51C, GSR, SMAD3, EHMT2, GABRG2, OAT, OGDH, GSS, TLR7, MEN1, HAO1, IGF1, RIN1, ID3, CHRM5, ABL1, PLIN1, HAS2, TKT, FUS, SLC2A4, HBB, ADAM28, OXCT2, TYR, DDIT3, HTR2B, SELENBP1, CA5B, GABRA5, ADORA2A, B3GAT1, HMOX1, GSTM1, BTG2, DOK3, TP73, ELANE, FAAH, CASP9, PIK3CG, GPHN, PPARA, MPI, PAFAH1B2, CCNA1, UBA1, PRKCA, DNMT3A, TP63, SCN9A, PLG, STAT3, PLAU, GABRG1, ADRA2A, HSD17B6, SMAD4, GRK2, MAP3K8, NR2E3, BAX, WRN, COL6A1, ERAP2, RIOX2, P4HB, ANGPTL4, PCYT1B, RGS7, ADORA3, CDKN1B, MMP2, CA12, RUNX3, ANXA2, BRCA1, TMEM45A, PDGFRB, PBRM1, CLEC4E, SCD, SCN1A, HSD11B1, ALX4, TNKS2, IMPA2, MARCKS, GCLM, OCA2, ATG4B, ACADSB, UCP1, C11orf65, EGR1, CLCA2, PRLR, H2AX, CD274, SLC7A5, ADRA1D, CDK1, AMY2B, TP53, MPO, BAZ2B, KCNMA1, ALDH2, TDP1, SLC2A2, PTK2, HOXA10, BAP1, PRSS1, FYN, NR3C2, AREG, FOXM1, YWHAE, RAPGEF3, RGS8, PMP2, KCNQ1, POMC, NRAS, SLC6A4, TARDBP, ACSL3, ERCC1, HSD3B1, ACACB, GHRH, SCN3B, UAP1, SELP, CCNB2, CASP7, PNP, RORC, CCND2, RAD50, MPP1, RBP2, TNC, SCN8A, FKBP1A, SLCO1B3, ALOX15B, PRMT1, COMT, USP1, TERT, PKD2L1, CSNK2A1, VLDLR, MAPK3, PLIN5, BIRC5, PIM1, CHRM3, ELAVL3, FUT4, MMP9, PRKAB1, CTRC, TLR2, RASSF1, IFNG, GMNN, AKR1B1, EIF4G1, TEK, RB1, AGXT, ABAT, RAB9A, PKD1, GLTP, CA4, TRPV3, CDH13, AHSP, SCN1B, CDK2, PLK2, CHRNA5, STAT1, RAMP2, JAG1, DRD1, GPX3, ESR1, MGMT, CYCS, CTNNB1
Column: mmc1.xlsx-Table_S16-Unnamed_1

Genes (835): DUSP1, ACE, STK17B, ALDH2, ERBB2, GLTP, ALDH1A1, DRD2, TPI1, CSNK2A2, CAT, ALK, FGFR2, POLH, IL1A, FUS, CASP7, SP1, RNASE1, SELENBP1, XPC, MTHFR, ELANE, GOT1, NOX4, PRKACA, AR, CHGA, FXN, PSIP1, STIM1, LGALS3, ALOX15B, RBP2, NQO1, CYCS, CXCL10, CTSK, EPHX1, GAPDH, UNG, ESRRA, ELAVL3, CD274, IFNB1, NOTCH3, SOAT2, ERAP2, PTK2B, ESRRB, GUCA1A, GM2A, MAPK1, IL10, FOSL2, KRT18, GSK3A, RAPGEF3, HGS, SOD2, IQSEC1, XRCC1, SERPINA1, ESR2, MYD88, SF3B3, RXRB, PVR, DOK3, FABP1, SLC7A11, LY96, CD40, HIF1AN, ALB, PRLR, CCND1, PAFAH1B3, CREB1, CCNG1, NFATC3, PRKAA2, IL1R2, SOAT1, PTTG1, MIF, CLK3, SRC, CA12, GRIN2D, CYP1A2, COMT, UMPS, TGFBR2, KCNH2, LMNTD1, RET, RAB9A, TF, OPRM1, CSF2, CDH13, CDC25B, CD44, HTRA1, CCL5, SHBG, CTBP1, CCL18, EGLN1, HSPA1A, AURKA, NOS2, CCL2, MAPK14, MT-CO3, NFE2, GHRH, COL6A1, IDS, CSNK2A1, RAD21, NTRK2, ERGIC3, CCND2, HSP90AA1, NR0B1, BDNF, HCK, PRKACB, GLS, AURKB, OGDH, INSR, JUND, IL4I1, RUNX1, B3GAT3, ABCG2, PRDX5, EAF2, KIT, GNAI1, HEMGN, JUNB, CITED1, GSTO1, ANGPTL4, MET, GC, BHLHE41, PRKCE, AHR, ADRA1D, CASP9, SOX2, DNMT1, ROBO1, GYPA, CHRNA2, MMP13, FLT4, MGAT1, AMY2A, COL1A2, CD80, HILPDA, BACE1, FADS1, AGXT, GAA, SQSTM1, MYB, CCNA2, RNASE3, TNC, PLOD1, ATG4B, ALDH5A1, POLI, RGS7, TYR, CYP2C19, MITF, CCNB1, BRCA1, CRTC1, BCR, NR1I2, TTR, STN1, ADORA2A, NR5A1, ITPA, PTPN11, CHEK1, PRKAB1, TNNC1, SCN3B, POLK, BRCA2, KCNB1, GFAP, CBR1, PPT1, STK16, HNF4G, PRKAB2, ELF1, PARP1, ESR1, JAK1, TP53, SCD, CGAS, PGR, AZGP1, RGS8, SREBF1, FOSB, CXCL1, UCK2, DDR1, EMX2, GPR35, CA9, RHOA, CASP3, CDKN2A, ANG, CDH1, RAF1, AHSP, CCNB3, CASP8, NQO2, SOX9, PPP2R1B, S100B, SRPK2, NOS3, CA14, IGF1, HEY1, NR3C1, FKBP1A, PPARG, IKBKG, JAG1, CS, CHEK2, HSD3B2, NFKB2, CHRM2, MMP2, S100P, RCVRN, DOK2, HDAC8, ID3, ESRRG, VIM, AXIN2, GSTT1, CEACAM1, MAP3K8, GABRA5, FECH, PPP3R1, PPBP, CYP2E1, FGF1, PDCD4, CCNB2, APP, SLC22A5, PAFAH1B2, SDHB, ATP6V1C1, HTR1B, VHL, MTAP, GJA1, NOTCH2, ACAT2, RASSF1, TNFRSF10B, FGFR1, CTDSP1, POR, PCYT1B, LCAT, PNP, SYK, RARA, NCOA1, COX6C, HNF1B, NCOA2, FABP5, AKT1, PIM2, FCER2, KDR, GRK2, MAP2K7, PIM1, HNF1A, ACTA2, CDK4, OCA2, GSR, KRAS, TEP1, ITGB2, HDAC2, GALE, CDKN1C, PPARD, SUMO1, USP2, SLC6A2, NDRG2, DDX6, SMARCC1, MYO18A, EIF4G1, ATP5F1B, P4HA1, CETP, FGFR3, RAD51, PIK3CG, MRE11, ECI2, USP1, MARCKS, RASGRF1, RXRG, GLO1, EIF6, PTPN5, APOE, BECN1, SLC67A1, CCNA1, APRT, AKR1C1, RGS12, HRAS, ADRB2, UCHL1, SLC8A1, GSTP1, COX17, AVPI1, MBD2, RAD52, ATP1A1, SLC3A2, SERPING1, FN1, BCL2, MEN1, BRIP1, PRKAG2, PPP3CA, SMN2, GAP43, P3H2, SMAD4, CYTH2, CYP19A1, GSTM2, EEF2, PAEP, ACO2, PRKCB, RIDA, FTH1, MCL1, GSTM1, EXTL2, ABCB1, CLK1, AMY2B, ANXA1, PRKAA1, CHRM4, CHST15, IL4, CHRM3, IFNAR2, PRKCA, RCHY1, MYC, CARM1, CTNNB1, TARDBP, NFYA, ANXA2, RORC, PPP1CA, RAD51C, FGF2, TNFSF13B, BMP4, RXRA, OPRD1, MAP4K4, ALOX5, ASPH, ACSL3, COX6B1, TREM1, DRD3, AKR1C2, H2AX, COL1A1, SGK1, CXCL8, PLAU, APC, CD38, RUNX1T1, SPRY2, SPP1, GRIN1, IGF2, EGR1, DAB2IP, YAP1, TFRC, PIK3CA, RAD50, PDX1, GLI3, CTSD, RRM1, PPP1CC, TKT, ITGAL, FES, CRYZ, MAPT, EFNB2, PIP4K2A, PBRM1, TNKS, RUNX3, CYP2C9, PCNA, NPPA, IL6, F2RL1, BAX, CYP1A1, NBN, HOXA10, MAOA, BRAF, TNF, NOD2, DICER1, ADORA1, APOA1, HDAC9, RIPK2, NFKB1, TIMP1, ICAM1, PRKAG3, CCK, DUOX2, CHRNA3, GAST, FOSL1, ADA, MSH6, PHB2, MMP9, PTEN, SCN1B, MMP3, NFKBIA, ELOVL4, JUN, CALML3, PLAT, P4HB, CHRNA5, FAS, NRG1, OGG1, FOS, ADH5, PMS2, CEBPB, PYCARD, HTT, EFEMP1, LSS, ARF6, PECAM1, SLC7A5, CDK2, PTGIS, NR1H4, A2M, NFE2L2, WRN, FYN, CHRM5, IER3, CES1, TERT, ATG101, GRIN2B, STAT1, PAFAH2, DNMT3A, POLE, MUTYH, SIX1, LTB4R2, SUCLG1, CA2, TMEM45A, IGF1R, MDM2, IL24, PPARA, RAC1, GPX1, SLC6A4, RAD51D, IL17A, SEC14L2, SELL, SCN2A, ID4, GLUL, UBA1, GABRD, WT1, PRKN, VLDLR, PKIA, USP4, NF1, CYP1B1, HTR1E, SDHA, CLPTM1L, GABRA2, GDF15, CDC20, MAP2, VDR, MT-CO2, RUVBL2, JAK2, SELENOP, CD40LG, PLK1, SULT2B1, HTR3A, NOS1, CAV1, SMAD3, MMP10, PRSS3, TRAPPC3, GRIA3, NR2E3, IL1B, PREPL, SRXN1, TEK, PLD1, DLD, B4GALT1, GJB1, CDK1, KRT19, FHIT, MPP1, KAT2A, SLC6A3, PCYT1A, HSPA2, DDIT3, RARB, TDP1, CBR3, DNPEP, PRDX6, GATA1, SND1, THRB, TSHR, NUF2, CPE, SLC25A10, PTK2, TRPV1, MAP2K1, TLR4, GFER, PVALB, STAT5A, RORA, GATA4, HTR2C, PGGT1B, PTGS1, GMNN, RELA, CDKN1B, FABP3, CXCL2, TLR2, DAO, ISG20, CYP3A5, UCKL1, ACOX1, DAPK1, TSC1, CRP, TNKS2, CYP2C8, HTR2A, BIRC5, MAPK8, HIF1A, EPHB4, SLC22A6, FFAR1, ATAD5, BLM, WNT5A, HMOX1, RB1, ADAM28, HTR6, F3, ALPI, HBB, IER2, IGFBP3, POLD1, HMGCL, CASK, PGF, EHMT2, CXCL14, ADRA2A, CDK6, HSPA8, CCN2, PTGS2, MLH1, ARF1, COX4I1, HIBCH, ADRA1B, GATA2, COX5A, FGF9, MKI67, BTG2, SCN11A, CHRNA7, PRMT1, SIRT5, CCNE1, TOP1, ROS1, FASN, BAP1, CYP3A4, ACSL4, LIMA1, VEGFA, PTMA, TACR1, NUAK1, ERBB3, HSPA5, CYP2A6, TFE3, CTAG1B, COX5B, CALM1, NOTCH1, IRF1, FASLG, STAT3, GATA6, EPCAM, ABL1, IL2, PSMB5, PALB2, ATF3, YWHAE, VKORC1, GCLM, FLCN, ERCC1, GRIA2, HNF4A, CA4, MMP1, ATP1A3, COX7B, TGFB1, BARD1, SELP, ADRB1, SLC15A1, GRIN2A, P3H1, NR1I3, SOD1, IL23A, CASP2, RIN1, F7, SIDT2, MPO, SPI1, SERPINE1, NRAS, SFTPD, TYMS, ATM, ODAM, TRIM26, NR4A3, MSH2, MGMT, HBA1, ANXA7, APOC3, ADRA1A, PON1, UHRF1, GCLC, NR3C2, CDK5, FEN1, F2, ERCC6, RICTOR, SMC2, ACTB, AREG, FOXM1, CDKN1A, DCK, DHFR2, TNNI3, CAMK4, CDK5R1, HES1, GSK3B, STK11, PLK2, PLA2G2A, EIF3F, CCL3, GADD45A, MMP12, INS, DPP4, EGFR, ACHE, CYBB, TNFSF10, CSNK2B, PLD2, TSC2, ACP1, CDR2, NEIL1, CBFB, ATP5F1A, LCK, CP, CYP24A1, TP63, KLK3, PKD1, PRDX1, PDGFRB, IFNG, GRB7, PREP, USP18, SMARCA4, HSPB1, CTSB, EDN1, LPL, CCN1, CHRM1, IGBP1, DOK1, POLB, TOP2A, PDE3A, TP73, PAM, E2F1, TBXA2R, CLTB, FABP4, NKX2-1, SECISBP2L, FLT3, P3H3, EZH2, ATP5F1C, PLG, CSNK1G2, ANK3, MDH2, MAPK3, CD86, BCL2L1, CFTR, SULT2A1, KANSL3
Column: mmc1.xlsx-Table_S18-Unnamed_5

Paper: PMC12240077
